Paper: PMC6974358
Gene lists read by software from the paper's tables and supplementary files (Rummagene). Names were converted to human gene symbols, whatever the organism studied; row order is not kept.

Column: elife-50722.nxml--Gene
Caption: GAPDHCXCL10IFNA2IFNB1MX1OAS1STAT1
Genes (7): GAPDH STAT1 IFNA2 IFNB1 MX1 CXCL10 OAS1
